Source: Rummagene, which extracts columns of genes from supplementary tables. Genes are given as human symbols even where the study used another organism, and not in the table's order.

Genes (30): ALDOC, BRSK2, CD63, CLIC1, GM2A, GPX1, HES6, HMOX1, IFITM3, IGFBP2, LAMB2, LDHA, LGALS1, MSN, NES, PLAUR, PPIB, RHOC, RTN1, RUNDC3A, S100A10, SOD2, TAGLN2, TIMP1, TNC, UBL5, VEGFA, VIM, VMP1, ZYX
Column: 1755-8794-3-52.nxml--Gene_Symbol
Caption: We then measured the correlation in individual gene expression (Table **2**)  Parameters for correlation between ATAC-PCR and real time PCRIGFBP2VMP1MSNTIMP1LGALS1CD63NESCLIC1TNCTAGLN2HES6VEGFVIMLDHARPIP8IFITM3PPIBALDOCZYXUPARLAMB2RTN1HMOX1GM2AS100A10BRSK2MRCL3GPX1SOD2RHOC

Genes (29): ALDOC, BRSK2, CD63, CLIC1, GM2A, GPX1, HES6, HMOX1, IFITM3, IGFBP2, LAMB2, LDHA, LGALS1, MSN, NES, PLAUR, PPIB, RHOC, RTN1, RUNDC3A, S100A10, SOD2, TAGLN2, TIMP1, TNC, VEGFA, VIM, VMP1, ZYX
Column: 1755-8794-3-52.nxml--gene_name

Paper: PMC2988704
